Paper: PMC11959755
Source: Rummagene, which extracts columns of genes from supplementary tables. Genes are given as human symbols even where the study used another organism, and not in the table's order.

Column: 12967_2025_6402_MOESM2_ESM.csv--name
Genes (38): BGN, CALU, CAPG, CCN1, COL1A1, COL1A2, COL3A1, COL6A3, DST, EFEMP2, EMP3, FN1, GPX7, IGFBP2, IGFBP4, IL15, LGALS1, LOX, LOXL1, LUM, MYL9, NNMT, NTM, P3H1, PCOLCE, PLAUR, PPIB, PTX3, SAT1, SERPINE1, SERPINH1, SFRP4, SPP1, TGFB1, TIMP1, TNFRSF12A, TPM4, VIM
